Paper: PMC6925232
Gene lists read by software from the paper's tables and supplementary files (Rummagene). Names were converted to human gene symbols, whatever the organism studied; row order is not kept.

Column: 41598_2019_Article_55739.nxml--Unnamed_0
Caption: shown a role for spinal CXCR2 in nociceptive sensitization in a model of rat TBI**1**  Gene expression changes in the CXC chemokine ligands family and their receptor in the lumbar spinal cord after closed head mild TBI0CXCL1CXCL2CXCl3CXCL5CXCL7CXCR2
Genes (5): CXCL1, CXCL2, CXCL5, CXCR2, PPBP
